Paper: PMC3874207
Source: Rummagene, which extracts columns of genes from supplementary tables. Genes are given as human symbols even where the study used another organism, and not in the table's order.

Column: supp_gkt913_nar-01249-met-n-2013-File007.xls-rTRM_PWM_library-Unnamed_1
Caption: Supplementary Data
Genes (417): FOXJ3, TBX15, ZNF691, THRB, TCF7L1, NR3C1, NKX2-3, E2F1, FOXO1, HOXC11, NFATC2, DLX3, POU2F2, KLF13, BARHL2, HMX3, FOXL1, OLIG1, FOXG1, FOXP3, TBX2, RARG, SNAI2, NFIX, NR3C2, MSC, EN2, SMAD3, DRGX, TGIF2, TGIF1, CUX1, ZSCAN4, MAFK, THRA, GRHL1, CEBPG, BRCA1, JDP2, EN1, MEIS1, FOXO4, ISX, EVX1, CEBPA, CEBPD, HOMEZ, BATF3, REST, GSC2, EOMES, JUN, HSFY2, CPEB1, MSX2, GSC, RHOXF1, ETV2, EGR2, BHLHE22, GLIS2, DLX1, FEV, NFYA, HOXA5, PAX5, HOXD13, ESR1, GATA5, CTCF, ELK3, SCRT2, AR, MLXIPL, ETS1, PAX1, HIC2, ERF, POU3F1, NFKB2, HOXC10, ZNF75A, HNF1B, NFATC1, SOX18, RAX2, PPARG, SHOX2, ZNF282, E2F8, NR2F1, BHLHE40, TBX4, NFAT5, ETV5, DLX5, FOXO6, FOXD2, PAX6, CREB1, ZNF740, BHLHE41, DLX2, ESRRG, LHX6, UNCX, MESP1, NKX6-1, SOX15, HINFP, ESRRA, GSX2, SPIC, POU6F2, ZNF354C, LMX1A, HEY1, HNF4A, MEF2B, FIGLA, TBXT, FLII, POU3F4, HOXB3, LBX2, MAX, GBX2, VAX2, MEIS2, MNT, ZBTB7C, GATA3, HEY2, NKX6-2, TBX1, HLF, DPRX, ESR2, TP63, SP3, ELF4, VSX1, MEF2C, HOXA10, PBX1, HNF1A, MLX, GBX1, NFIA, PAX4, SOX9, KLF14, SP1, EHF, ETV6, VAX1, RELA, BHLHE23, SRF, SOX10, NR4A2, TBP, KLF16, ONECUT3, YY1, ESX1, BCL6B, NR2F6, GLI2, HES5, TGIF2LX, VENTX, MEF2A, CREB3L1, SP8, ZIC1, CDX1, IRF9, HOXA2, HOXA1, FOXA1, HSF2, OSER1, NHLH1, RFX5, NKX3-2, INSM1, ZNF410, HESX1, PRRX2, TFAP4, ZIC3, REL, NFE2, MAFG, SOX7, RUNX2, BSX, MEOX2, ZNF35, MGA, PDX1, STAT1, ZBTB18, NKX2-8, RFX4, E2F7, HOXC12, POU1F1, SREBF2, NEUROD2, HSF4, LHX2, ZKSCAN3, E2F2, FOXO3, PAX9, FOXC2, PITX1, ZNF524, ZBTB7A, FOXK1, NFIC, TP53, HOXC13, ATF4, ZBTB49, GLIS1, TBX20, RXRA, GCM1, MNX1, RREB1, TBX21, POU2F1, FLI1, TBX19, IRF7, DUXA, TFE3, EGR1, ISL2, ETV1, POU4F3, ZNF784, PRDM4, CLOCK, RARB, NRL, ATF7, OLIG2, DBP, NFIB, ZNF232, SOX2, PHOX2B, SOX14, RUNX1, GCM2, HOXD11, FOXC1, EGR3, TFAP2C, USF1, SOX4, TFEC, LHX9, IRX2, TFAP2B, PRRX1, IRF5, MEF2D, HOXD12, NFE2L2, RORA, FOXD3, POU3F2, MIXL1, NFIL3, PITX3, ELF3, GATA2, LMX1B, PAX7, BARX1, RFX2, HES7, IRX5, E2F4, FOXF2, ETV4, EBF1, HSF1, NR2E1, POU2F3, FOXJ2, PAX3, HOXB2, FOXB1, SP4, MYBL1, TEF, HMX2, NFKB1, ID4, TFAP2A, IRF2, SOX21, ELK4, CREB3, TEAD4, RUNX3, ONECUT1, FOXI1, ALX4, RXRG, NOTO, ELF5, ZNF143, ZSCAN16, GSX1, GATA4, ZIC4, ELK1, ARX, SPI1, PKNOX1, BHLHA15, LEF1, CUX2, CEBPE, GLIS3, BMAL1, DMBX1, RFX3, MYBL2, SPIB, SRY, YY2, ARID3A, MEOX1, CENPB, HOXA13, POU4F1, EGR4, OTX1, SOX8, IRF3, TCF4, MAFF, ZBED1, CEBPB, ALX3, IRF8, CDX2, NRF1, MEIS3, HOXD8, TFCP2, PROX1, ERG, POU5F1B, TEAD1, MSX1, PROP1, RARA, POU4F2, ZBTB7B, MTF1, XBP1, HOXB5, TBR1, ELF1, NR2C2, OTX2, ESRRB, ONECUT2, GABPA, IRF4, TEAD3, IRF1, HOXB13, EMX2, PLAG1, ETV3, HMX1, PRDM1, VDR, E2F3, SPDEF, POU3F3, DLX6, EMX1, TCF3, RXRB, NKX3-1, ZNF713, TBX5, MYF6, RAX, ZNF8, EVX2, NEUROG2, PKNOX2, TFEB, PHOX2A, GATA1, GMEB2, DLX4, HMBOX1, PAX2, FOXD1, OLIG3, ZEB1, SHOX, VSX2, SCRT1
